Paper: PMC3665707
Gene lists read by software from the paper's tables and supplementary files (Rummagene). Names were converted to human gene symbols, whatever the organism studied; row order is not kept.

Column: v1.xml-Table_3-TLRs
Genes (6): TLR3, TLR4, TLR5, TLR7, TLR8, TLR9
